Paper: PMC7149842
Source: Rummagene, which extracts columns of genes from supplementary tables. Genes are given as human symbols even where the study used another organism, and not in the table's order.

Column: 12891_2020_Article_3229.nxml--Unnamed_0
Caption: seven patients (18.9%) showed potential involvement of multiple associated variations in different genes (Table **5**)  Potential oligogenic inheritance in seven KFS patientsBAZ1BSplice acceptorMissenseMYO18BSplice regionFUZCHD7ANKRD11FREM2
Genes (5): KMT2D SUFU VANGL1 BAZ1B FREM2

Column: 12891_2020_Article_3229.nxml--Gene_symbol
Genes (6): FUZ BAZ1B CHD7 FREM2 MYO18B ANKRD11

Column: 12891_2020_Article_3229.nxml--Patient
Genes (10): POR FRAS1 GRIP1 MYO18B HOXD13 COG1 SUFU MAP3K7 TBX6 WNT7A

Column: 12891_2020_3229_MOESM1_ESM.docx-0-Gene
Caption: Gene (https://ncbi.nlm.nih.gov/gene/) and OMIM (http://omim.org/) databases were added to the candidate gene list (Table **S1**)  Additional file 1 Table S1. List of candidate genes associated with vertebral segmentation defects as well as related diseases Table S2. Participants’ demographic and clinical characteristics Table S3. Gene burden analysis of rare variants of candidate genes between KFS cases and in-house controls
Genes (95): SIX6 LFNG GTF2I ORC1 ACVR1 SOX5 MAFB SUFU COL2A1 CHRM3 KRAS MESP2 CPLX1 KDM6A MEOX1 NOTCH3 KANSL1 NRAS ELN MYH3 SEMA3E GLI3 CCDC22 FGFR1 TNNI2 ATRX FLNB CHRND PTCH2 ROR2 IL1RN GTF2IRD1 TBL2 HES7 VANGL1 CHN1 FLNA KMT2D CHRNA1 GDF5 PTCH1 CHRNG NOG GRIP1 TBX6 WNT7A BMPER FGFRL1 COL25A1 LIMK1 NSD2 FGD1 POR SMAD4 GPC3 GDF6 TMCO1 WASHC5 PUF60 NALCN TPM2 FREM2 LETM1 MBTPS2 HRAS BAZ1B MYO18B SALL4 MNX1 DLL3 SOX2 RAD21 COG1 CLIP2 CHD7 IKBKG CTBP1 ANKRD11 RBM8A GDF3 SH2B1 MAP3K7 B3GLCT GPC4 FUZ HOXD13 HGD EBP FRAS1 TNNT3 RIPPLY2 FKRP JAG1 FGFR2 RFC2

Column: 12891_2020_3229_MOESM1_ESM.docx-2-Gene
Genes (57): ROR2 FUZ COL2A1 DLL3 MAP3K7 CHN1 FGFR1 POR LETM1 SUFU KMT2D CHRNG FGFR2 SIX6 HGD VANGL1 PTCH1 ORC1 COG1 CHD7 NOTCH3 FLNA MEOX1 BMPER HOXD13 WNT7A CCDC22 MYH3 CHRND ANKRD11 ATRX LFNG SALL4 MBTPS2 GRIP1 TBL2 CTBP1 TNNT3 FLNB LIMK1 SH2B1 FRAS1 MYO18B CHRM3 FREM2 KANSL1 TBX6 BAZ1B RIPPLY2 GDF5 SMAD4 PTCH2 RAD21 CHRNA1 FGFRL1 ELN JAG1
